Paper: PMC4069277
Source: Rummagene, which extracts columns of genes from supplementary tables. Genes are given as human symbols even where the study used another organism, and not in the table's order.

Column: 1475-2867-14-54.nxml--Unnamed_0
Caption: out according to the protocol we published recently with some modifications [76]. In brief, **1**  Sequence, amplicon size and annealing temperatures of primers used in this studyTLR1TLR2TLR3TLR4TLR5TLR6TLR7TLR8TLR9TLR10CD14MyD88βactine
Genes (11): TLR9 TLR3 TLR7 TLR2 CD14 TLR1 TLR6 TLR10 TLR4 TLR8 TLR5
